Paper: PMC8261504 (part 158 of 183)
Source: Rummagene, which extracts columns of genes from supplementary tables. Genes are given as human symbols even where the study used another organism, and not in the table's order.

Column: ADVS-8-2101458-s006.xlsx-S_Table_8_1_TCGA-Unnamed_370
Caption: Supporting Table 8.1  Click here for additional data file
Genes (254): ABT1, ADAMTS12, ADAMTS5, ADRB2, AKAP13, AKR7A2, ANKRD23, ARHGAP15, ARHGDIA, ASIC1, ATAD2, ATP5PB, ATP9A, BARX1, BCAM, BCKDHB, BICC1, BICDL1, BMP4, BRMS1L, BYSL, CACNB3, CARMIL1, CCNC, CCNG1, CCNL2, CCR7, CDH16, CDK6, CDKN2A, CENPQ, CFAP57, CHAC1, CHD7, CHKA, CHN2, CHST11, CKS1B, COCH, COL4A2, COX10, COX6A1, CRIP1, CRYGA, CRYGD, CTDSP1, CTH, CTSC, DBF4, DGUOK, DHX29, DLG4, DNAJB13, DOCK9, DPM1, DSG2, E2F8, EIF1AX, ENOX1, ENTPD3, ERBB3, ERCC6L2, ERI3, ERLN, FABP1, FAM234B, FASTKD4, FBN2, FBXO32, FBXW4, FCGR3A, FIG4, FLOT1, FOS, FOXB1, FOXF1, FRG1, FRMD7, FUT2, FZD2, GASK1B, GEMIN2, GFM1, GGT7, GMPS, GNAI3, GOLGA5, GPC6, GRP, H2BC17, HEBP1, HERC3, HEXA, HLA-B, HMGN1, HMGN3, HNMT, HNRNPC, HNRNPL, HS6ST2, IGSF1, IL17RA, IRAK2, KANK1, KANK2, KCNJ6, KDM6B, KLHL12, KLK7, KNL1, KPNA4, KRT74, LATS2, LBP, LCK, LDHA, LMBR1, LMTK1, LRIG1, LRRC61, LYAR, MAP1A, MASP2, MECP2, MED11, MFGE8, MRAS, MRPL35, MRPS34, MTUS1, NCAM1, NDUFV2, NES, NET1, NFE2L2, NID2, NPC1, NPC2, NSG2, NUP85, NUSAP1, OGDHL, OIP5, OR14A16, OR2B6, OTOP2, PAM, PAX9, PBX2, PDE9A, PEA15, PEX6, PGR, PHYHD1, PIGW, PIM1, PJA1, PLAAT1, PLAT, PLBD2, PLEK, POLL, PON2, POU2AF1, PPP1R16B, PPP2R3A, PRKCD, PROC, PROM1, PSD3, PSMA2, PSMF1, PSRC1, PZP, QDPR, RAB11FIP2, RAB1B, RARS1, RASSF1, REPS2, RETREG3, RHOT2, RNF135, RNF157, RPL35, RPS9, RTN4R, RUBCN, RUNDC3A, RUVBL2, S100A1, SERGEF, SESN1, SFMBT1, SIGLEC5, SIK1, SIPA1L1, SIRT7, SLAIN1, SLC1A3, SLC49A4, SMAD4, SMC4, SMIM43, SNCG, SNRPB, SOSTDC1, SP3, SPIN1, SPINT1, SPTB, SQLE, SSBP2, SSTR2, STAG3, STS, STYX, SURF4, TADA2B, TARS3, TCF4, TFDP2, THOC2, TIMM21, TLCD2, TLN2, TLR2, TLR7, TMOD3, TMTC2, TPGS2, TPP2, TPT1, TRIM38, TRIP4, TSNAX, TSPAN2, TTR, TUBA1A, TUT7, TYK2, UCHL1, VDR, VN1R4, VTN, WDR26, WDR74, WIPF2, WNT7B, ZBTB10, ZDHHC12, ZNF146, ZNF551, ZNF623

Column: ADVS-8-2101458-s006.xlsx-S_Table_8_1_TCGA-Unnamed_371
Caption: Supporting Table 8.1  Click here for additional data file
Genes (256): ABCC1, ABCC4, ABHD6, ABLIM1, ACAA2, ACE, ACER3, ACOT9, ADAMTS1, ADAMTS4, AGPAT2, AGTR2, AHR, ALAS1, ALDH1B1, AMPD3, ANKRD24, ANXA2, ANXA6, APMAP, ARL4A, BCL2L12, BCLAF3, BHMT, BMI1, BTF3L4, BZW1, CALHM5, CARNMT1, CASZ1, CBX5, CCDC18, CCDC40, CCKBR, CCN1, CD74, CDCA7, CDK16, CDKN1B, CFLAR, CHPT1, CLDND1, COMT, COPZ2, CPNE2, CRELD1, CRIM1, CRYBG3, CTPS1, CXADR, CXCL2, DAGLB, DDR2, DECR1, DHCR24, DHRS11, DMTN, DNAI4, DRAM1, DTX3, DUSP10, DUSP5, DYRK4, DZIP1, EDEM1, EED, EIF5, ELOVL5, EMP1, ENTPD5, EPHB1, EPM2AIP1, FAAP20, FADD, FBP1, FERMT1, FOXH1, FXYD6, GATA6, GBA1, GDI2, GEMIN5, GFPT1, GJD2, GLO1, GLRA3, GNB4, GNL2, GPNMB, GPR153, GPR27, GPSM1, GREM1, GRPR, H1-5, H2BC21, H2BC5, H3C13, H4C3, HEXB, HRH1, HS3ST2, HSD17B10, HSD17B8, IFITM10, IFITM3, IFNA21, IGDCC3, IGF2BP3, IL23A, IL2RB, IQGAP2, IRF1, IRF2BPL, IST1, ITGA3, ITPKA, ITSN2, KANSL2, KCNA2, KCNMA1, KCTD14, KCTD2, KDM1B, KDM3A, KLB, LAMTOR1, LAYN, LDHC, LIAS, LIMK2, LPAR4, LRRC10, LUC7L3, MAGED2, MAP6, MAPDA, MAPK8IP2, MATN1, MEAF6, MFN1, MLST8, MNX1, MPPE1, MR1, MRPL57, MRPS18B, MTUS1, MTX1, MUTYH, MYB, MYCBP, N4BP2L1, NAMPT, NBN, NDUFV3, NFKB2, NFKBID, NR2C1, OAF, OR2F1, PDLIM5, PER2, PIK3R3, PITPNB, PLA2R1, PLAAT3, PLAU, PLK4, PLXNA4, PPA2, PPP1CA, PRKAR2A, PRMT1, PRMT3, PRSS12, PRTFDC1, PSAP, PTGS2, PTK6, PTPRB, PYCR1, RAB6A, RAB6B, RABGAP1, RAD1, RBL2, RBM4, RECK, RER1, RFC3, RHOH, RHPN1, RITA1, RMI1, RNH1, RPL22L1, S100A7, SAR1A, SART3, SEC63, SEL1L3, SEMA4B, SERPINA1, SERPINB1, SHISA2, SIGLEC15, SLC14A1, SLC16A10, SLC1A4, SLC25A14, SLC6A20, SNRPB, SNRPB2, SPACA9, SPAG6, SPEF1, SRD5A1, SRPX, ST6GAL2, STK4, STX3, SUGP2, TBP, TCF7L1, TFAP2A, THAP3, THAP5, THBD, TINAG, TM9SF1, TMEM120B, TMEM9B, TNFSF8, TPP1, TRIB1, TRIM2, TSPAN2, TYR, UBE2A, UCK2, USP9X, VAX2, VRK1, WARS1, WDHD1, WDR13, WDR43, WNT8B, XPR1, XRCC6, ZC3H7A, ZNF24, ZNF385B, ZNF426, ZNF534

Column: ADVS-8-2101458-s006.xlsx-S_Table_8_1_TCGA-Unnamed_372
Caption: Supporting Table 8.1  Click here for additional data file
Genes (252): AARS2, ACACB, ADCY8, ADGRE2, ADGRG6, ADIPOR2, ALX1, ANKRD6, AP3S1, APOA5, APOLD1, ARRDC4, ATP23, ATP5IF1, B3GAT1, BCAS4, BCL2L15, BPNT2, BRD3OS, BRIP1, C19orf44, C1QTNF3, C1QTNF4, C6orf120, CACNA1A, CACYBP, CAMK2G, CAPZA2, CBR1, CCK, CCND3, CD37, CD99, CDKN1A, CDON, CELSR3, CHCHD4, CHMP7, CHURC1, CMBL, CNN3, COL25A1, COQ8A, CTC1, CTSB, CTXN1, CUEDC1, DCAF15, DCP1B, DCTN2, DDX21, DHX30, DMRT3, DNAJA4, DNAJB2, DNAJC6, DNM2, DPF3, DYNC2LI1, EGR1, ELOA2, EMP2, ENDOD1, EPAS1, ERC1, ERCC8, ERRFI1, EVA1C, FAM168B, FSTL1, GABBR2, GAK, GALNT6, GBP5, GGH, GINS1, GJB3, GLT8D1, GMPR, GPR132, GPS2, GPX4, GRHL2, GRIFIN, GSR, HEXA, HS1BP3, HTT, HYAL2, IDS, IGFALS, IGFBP4, IGFBP6, IL13, IL1A, ILRUN, INPP5F, IRF2, KDM3A, KLF2, KLK4, KLKB1, KNOP1, KNSTRN, LAMA2, LAMP1, LDHA, LDHAL6B, LPAR1, LRG1, LSM5, LYST, MAN1B1, MCHR1, MCM7, METTL16, METTL5, MFAP5, MFN2, MGP, MLPH, MMP16, MYL6B, NAB2, NAT10, NCOA1, NDOR1, NDUFS8, NFIX, NFKB2, NFYC, NLRP14, NOCT, NOX4, NPAT, NUDT5, NUF2, NUP54, OAZ1, OR4M1, OSBPL6, OSR2, PAX8, PCDH1, PCMT1, PDK4, PEBP1, PELI1, PFKFB3, PFN1, PGAP3, PGBD5, PGP, PHF11, PHF20L1, PHKG2, PIP5K1A, PITPNM2, PLEKHB2, PLXNB2, POU2AF1, POU3F2, PPP1CC, PRAG1, PRMT3, PSMB5, PTK2B, PUS7, RAB40B, RAD51AP1, RAD9A, RAPH1, RARRES1, RASEF, RASSF2, RBBP6, RCN1, REEP2, REPS2, RFC1, RFTN1, RFX3, RIBC2, RIMS1, RNF24, RNF25, RO60, RPL38, RRAGC, RRAGD, RSF1, S100A10, S1PR1, SACK1D, SAGE1, SAMD13, SART3, SCML4, SDHC, SERPINA10, SFPQ, SFRP2, SIAH2, SLC17A2, SLC1A3, SLC24A3, SLC25A5, SLC29A1, SLC8B1, SLC9A1, SMARCB1, SMG1, SNX10, SOS1, SP3, SRD5A2, SSX5, STIL, SYT1, SYTL2, TAS2R1, TCF19, TFRC, THBD, TIRAP, TJP3, TM9SF2, TMEM106B, TMEM141, TMEM242, TMEM259, TNPO1, TOMM20, TOMM40L, TPI1, TPR, TRAM2, TRIM11, TST, U2AF2, UBE3A, UST, VDAC2, VPS13C, WDR26, WNT1, WNT10B, WNT5B, ZBTB7B, ZNF296, ZNF496, ZSWIM8

Column: ADVS-8-2101458-s006.xlsx-S_Table_8_1_TCGA-Unnamed_373
Caption: Supporting Table 8.1  Click here for additional data file
Genes (254): ACKR3, ADGRL1, ADIPOR1, AKR1D1, ALG3, ANXA1, ANXA6, APBA2, APIP, AQR, ASPH, ATAD5, ATP8B3, BAX, BEX2, BID, BOC, BRAP, BZW2, C18orf32, C1orf115, C1orf216, C1orf54, CABLES1, CAMK2D, CAPN3, CASP4, CBFB, CCNA2, CCNB2, CCRL2, CD34, CDC40, CDC42EP1, CDH19, CDK18, CENPK, CENPM, CENPN, CFAP91, CGNL1, CHPF2, CHPT1, CHRD, CIP2A, CKB, CLIP3, COASY, COCH, COLEC11, CORO1C, COX7A1, COX7B, COXFA4L3, CPAP, CRABP2, CRIP1, CTBP1, CTSC, CTSD, CTTNBP2, CUL2, CXADR, CYP4B1, DACH1, DAZAP1, DCAF8, DGKG, DMRTA1, DNAJA1, DNAJC9, DNTTIP1, DPH5, DSCAML1, DUT, F10, F2R, FHL1, FPR2, FXN, FZD1, GABARAP, GALR2, GASK1B, GGACT, GLRX, GOLT1A, GOT1, GPER1, GPRC5B, H3C4, H4C1, HAUS5, HLA-DMA, HLA-DQB1, HNRNPD, HPX, HS3ST2, HSD17B6, HSD17B8, HYOU1, IFIT2, IL2RG, IL6, INSL6, INTS3, IRAK2, IRF3, ITPR1, JAG2, KCTD21, KDM3B, KHNYN, KIF3C, KNL1, KPNA3, KRT14, LARGE1, LASP1, LAYN, LHFPL3, LRCH3, LRIG1, LZTFL1, MAGEA12, MCCC2, MEAF6, MEOX2, MFAP5, MKI67, MLH1, MLLT11, MLYCD, MNS1, MPZL1, MPZL2, MRTFA, MTERF2, MTERF4, MYB, MYBL2, MYH14, NGRN, NPHP3, NPTN, NR3C2, NSMCE1, NUP214, OR12D2, ORMDL3, PADI1, PCDH7, PCM1, PDGFRA, PDIA3, PDZD2, PELP1, PFKM, PFN3, PGAM5, PGCKA1, PGM3, PHLDA2, PIAS2, PLA2G7, PLAGL1, PLAT, PLIN2, PLVAP, PMFBP1, PNP, POLD1, PPA2, PRAF2, PSMA6, RAB20, RBMS1, RDM1, RFC3, RGS20, RHOD, ROCK2, ROR2, RPA2, RPL34, RPS11, RWDD1, SCNN1A, SDHAF3, SDR9C7, SEC24D, SELENBP1, SEPSECS, SERPINA11, SERPINF1, SIGLEC10, SIK1, SKP2, SLC12A2, SLC1A2, SLC39A6, SLC5A5, SLC8A2, SLIRP, SMAGP, SMPD4, SNAPC5, SNRNP48, SNRPG, SNX7, SOBP, SPAST, SRC, SRGAP2, ST3GAL6, STAT5A, SUDS3, SUPT20H, SVIP, SYK, TBC1D31, TBC1D3F, TBC1D9B, TBL1X, TC2N, TCF3, TFPI2, THBS2, TMBIM6, TMC1, TMED5, TMEM106A, TMEM107, TMEM177, TNC, TRAF4, UBE2L6, UCHL5, ULK2, UNC93A, UQCR11, USP16, USP38, USP45, VPS13B, VPS35, VRTN, WASL, WNK4, WNT11, XRCC6, ZFP64, ZGRF1, ZNF7

Column: ADVS-8-2101458-s006.xlsx-S_Table_8_1_TCGA-Unnamed_374
Caption: Supporting Table 8.1  Click here for additional data file
Genes (253): A2M, ABCB9, ACACA, ACP1, ALAS1, ALG13, ANK3, ANKHD1, ANTXR2, ANXA4, ARPP19, ARSB, ASF1A, ATP1B1, ATP5PB, AURKB, B4GALNT1, B4GALT5, BAZ2B, BCL3, BCL6, BICC1, BRD4, BTG3, C7orf57, CARS1, CCNF, CD36, CD96, CDC25A, CEBPG, CEMIP, CETP, CHD5, CHI3L1, CHMP4B, CLEC3B, COL4A5, COXFA4, CWH43, CXCL2, CYBC1, CYP4F22, DAB2, DARS2, DCPH1, DCUN1D4, DIPK2A, DRAM1, DRD4, DSTN, DUSP1, ECM2, EFNA1, EFTUD2, EIF4H, ELL2, ELMO3, ERCC4, ERI1, ERICH1, ETV5, EVI2B, FAAP20, FAM110B, FAM162A, FBLIM1, FBXW2, FGF18, FHIP1A, FNDC3A, FOS, FZD7, GAL, GATA6, GHRHR, GNS, GPC6, GPSM2, GSTCD, H2AZ1, H4C4, HCRT, HEATR1, HK1, HLA-F, HMGA1, HPD, HPF1, IGFL2, IL18R1, IL33, ILDR1, ILDR2, INPP1, IRF4, ISG20L2, ITGB1BP1, ITPRIP, JOSD1, KCTD6, KIF22, KLF3, KLF5, KLHL26, KLHL42, KNTC1, KYNU, L3MBTL2, LAIR2, LFNG, LGALSL, LIN28A, LMAN1, LRG1, LTF, MAGED1, MAL2, MAML2, MANEA, MAP2, MARVELD2, MAST4, MCM2, MCM8, MED19, METTL1, MITF, MMP3, MMP9, MORC3, MSH3, MSX1, MTF2, MYO1B, NASP, NCAPG2, NDUFA6, NDUFB5, NFIL3, NME1, NOLC1, OR2B11, OR2V2, PAPSS2, PCGF5, PCNA, PCYT2, PDE7A, PGAP2, PGLS, PHLDB2, PLA2G15, PNOC, PNP, PPFIBP2, PPP1R35, PPP3CC, PPP3R1, PRAME, PREX1, PSD3, PSMG1, PTGER4, RAB30, RAD23B, RAD51C, RANBP2, RBMX, RDH16, RGS1, RGS2, RHOB, RNASEK, RPS6KA4, RSRC2, RUVBL1, SAG, SAMHD1, SBNO1, SCGB3A2, SCRIB, SDC1, SDC2, SEC23IP, SEC62, SERPINA12, SERPINE1, SFXN1, SH2D3A, SLAMF9, SLC25A19, SLC30A1, SLC30A2, SLC30A9, SLC38A10, SLC44A4, SLC48A1, SLC5A6, SLC8A1, SLURP1, SMOX, SP3, SPATA31C2, SPINT3, SPRR2A, SREBF1, SSUH2, STAG2, STAT1, STEAP1, STMN2, SUSD4, SYNJ2BP, TACSTD2, TAF7, TANC2, TCEA3, TEAD3, TENM4, TES, TESK2, THAP4, TM2D1, TMEM127, TMEM181, TMEM62, TMPO, TP53BP2, TRAP1, TRMT1L, TSC22D2, TST, TUBB, TUBB2A, UNC119, UNC13A, VPS52, VPS9D1, WEE1, WFDC2, WIZ, WNT2B, WWOX, XPO5, YDJC, ZDHHC4, ZFP36, ZFP36L1, ZNF219, ZNF646, ZNF93, ZNHIT1

Column: ADVS-8-2101458-s006.xlsx-S_Table_8_1_TCGA-Unnamed_375
Caption: Supporting Table 8.1  Click here for additional data file
Genes (246): AAAS, ACADVL, ACTN3, ACVRL1, AGMAT, AHSG, AK3, ALDH16A1, AP2A1, APBA2, APOL6, ASPH, ATAD2, ATF6, ATP10D, BICDL1, C20orf144, C7orf25, CAMSAP1, CAMSAP2, CAPG, CBR1, CCR7, CD28, CDK5R1, CGNL1, CLOCK, CNGA4, CNN2, CNTN4, COL13A1, COPS3, CPSF4, CR2, CRIPTO, CRYAB, CSTF2T, CX3CR1, CYLD, CYP1B1, DEPDC1, DFFA, DKK3, DLG2, DNAJB6, DSC2, DSCAML1, DUS1L, EFTUD2, EGFR, EIF3I, FAM178B, FARP1, FASN, FAXDC2, FBN1, FBXW4, FCGBP, FLOT2, FLRT3, FMO1, FZD5, GABRB1, GART, GEMIN6, GOLGA4, GSTO1, H4C6, HCK, HCRTR1, HDGF, HELZ2, HIPK2, HPRT1, HSP90AB1, HSPA13, HSPA4, HSPA8, ICAM5, IFI16, IFNGR2, IFRD2, IGF2BP3, IL2RA, IL6R, IRF5, ITLN1, KCNIP1, KCNJ12, KDM3B, KHSRP, KIF13A, KLHL20, LDHB, LGALS7, LHFPL2, LIPH, LNX2, LRRC2, LYN, MAP7D2, MBNL2, MCM2, MIF4GD, MLLT3, MLNR, MMP7, MORC2, MPP7, MRPL1, MRPS12, MSH2, MTG1, MTO1, MTPAP, MTRR, MYADM, NAV2, NCDN, NCOA5, NEFH, NEK7, NELFE, NEXN, NKAIN4, NLGN2, NPDC1, NQO1, NT5M, NUCB1, NUDCD2, NUP37, NUSAP1, ORC5, PAK2, PAMR1, PDGFRA, PGM2, PHKB, PIGW, PKIG, PLEKHG4B, PNO1, PODN, POLR3G, PPP1R27, PRAM1, PRDM12, PRICKLE4, PRRX1, PSMA3, PSMC3IP, PSMD3, PTCD3, PTPN21, PTPRN2, PTTG2, PYCR3, RAB17, RABEP1, RAD23B, RASSF7, RBM8A, RERE, RGS5, RIOX1, RIPOR1, RNF122, RPL36, S100A2, SATB1, SCN1B, SEMA4A, SERPINA2, SH3GL2, SH3RF1, SIPA1L2, SLAMF8, SLC16A1, SLC24A3, SLC35B1, SLC43A1, SLC45A3, SLC52A2, SLC5A3, SLC8A3, SLFN13, SLX1A, SMIM20, SNRNP200, SNRPF, SPAG4, SPAG7, SPI1, SPRR1B, SREBF2, SRP14, SRP54, SRPK1, SRSF1, SRSF4, SSBP2, SSC5D, ST6GAL1, STAU2, STBD1, STRAP, STT3A, SULT2B1, SUSD4, TAF12, TCF7, TGIF2, THOP1, TIFAB, TJP2, TMEM123, TMEM131L, TMEM161A, TMEM67, TNFRSF11B, TNPO3, TRA2B, TRAF3IP2, TRAPPC2L, TRPM7, TTC31, TUFT1, TXNDC16, TXNL4A, U2SURP, UGGT2, UNC5A, USP25, WBP4, WIPI1, WNT9A, YPEL3, ZBTB18, ZBTB35, ZC3H15, ZC3H3, ZCCHC9, ZFP36, ZNF43, ZSCAN31

Column: ADVS-8-2101458-s006.xlsx-S_Table_8_1_TCGA-Unnamed_376
Caption: Supporting Table 8.1  Click here for additional data file
Genes (258): A4GALT, ABCB4, ABCD1, ABL2, ACAA2, ADA, ADGRL3, AIFM2, ALOX12, AMPD1, ANKRD20A1, ANKRD28, APOBR, APOC1, ARFGEF1, ARHGAP30, ARHGAP9, ARHGEF12, ARPC5L, ASPM, ATF3, ATF4, B3GNT5, BABAM1, BANF1, BSX, BTN3A2, C1QTNF12, C1R, C7, C9orf85, CA13, CAST, CCDC80, CDC27, CDH23, CERS4, CFL2, CLDN10, CLTB, CNTROB, COL16A1, COL6A1, CPS1, CYP39A1, CYTH1, CYTH3, DCLRE1B, DCUN1D1, DDIAS, DEF6, DGAT2, DHRS7, DIDO1, DMXL1, DNAAF11, DNAJB1, DNAJB4, DNAJC16, DNM1L, DSG2, DUSP12, DUSP14, DYNC2LI1, EGR2, ELOB, ENDOD1, EOLA1, EPHA2, ERO1A, ETV6, FAM3C, FERRY3, FOSL2, GAB2, GALNT11, GAS6, GCLM, GINM1, GOLT1A, GPC1, GPR137B, GPR39, GPR68, GSTO1, GTPBP6, GULP1, H2AC8, H2AJ, H4C12, H4C14, HCRTR2, HES6, HEXIM2, HIF1AN, HILPDA, HMGCS1, HMGN2, HOXC9, HSCB, HSDL2, IFNGR2, IGSF10, IL1B, IL27, INSM1, IQSEC1, IRAK1, IRAK2, IRF2BPL, IRF6, IRF8, IRS1, ITLN2, KDELR1, KIF1B, KLK5, KMT2C, KNG1, KNOP1, KPNA1, KRT17, KRT8, LSP1, LST1, LTAP1, MAST4, MCEE, MED11, MINPP1, MIS18BP1, MSH2, MTG2, MTRF1, MTSS1, MYLIP, MYOD1, NAA38, NACA, NAP1L1, NAV2, NCAPH, NCBP1, NDUFA5, NMT2, NSL1, NTHL1, NTSR2, NUF2, NUP93, OFD1, OPA1, OPRK1, OR8B8, OSMR, OXCT1, PCMT1, PDE4C, PDSS2, PGM2, PHACTR3, PHKB, PIGA, PKHD1, PKP4, PLXNA2, PODXL, POGLUT1, PPFIA1, PPP1R7, PRKAA1, PRKAR2B, PROKR1, PSMA5, PTBP3, PTPRCAP, PUS1, RAB11A, RAB37, RAB7A, RAD54B, RAP1A, RASA3, RASSF8, RCL1, RIMBP3, RPA1, RPL10, RSRC2, RTF2, RUNDC1, SAXO6, SCP2, SDHD, SELENBP1, SEMA5A, SERPINA3, SERPINE2, SGSM1, SH2B3, SH3TC1, SHC1, SIK3, SKAP2, SLC16A1, SLC2A10, SLC35A5, SLC35E1, SLC44A2, SLC51A, SLC6A14, SPRYD3, SPSB1, SPX, SRGAP2C, ST3GAL1, STAR, STIM2, SYNGR1, SYTL2, TAGLN, TANK, TARS1, TBC1D9, TCF21, TFAP4, TFRC, TG, TGM2, TIMELESS, TLR2, TM9SF3, TMEM150C, TMEM43, TMEM45B, TMEM70, TMEM86A, TNS1, TRIB3, TRIP13, TSPYL1, TTC1, TUBA1A, UBE2C, UBE2E2, UHRF1, USP14, USP24, USP31, VPS37A, VWC2, WASF3, WFDC2, WNT9B, XPOT, YY1, ZNF483, ZRANB2

Column: ADVS-8-2101458-s006.xlsx-S_Table_8_1_TCGA-Unnamed_377
Caption: Supporting Table 8.1  Click here for additional data file
Genes (252): A1CF, ABCB1, ABCF1, ABITRAM, ACADM, ACAN, ACOT9, ACSL3, ADARB1, ADCY9, ADSL, AFAP1L2, AFF1, AKAP8, ALDH1B1, ALG8, AMT, ANKLE2, ANKRD28, ANXA5, AQP1, ARFIP2, ARHGAP6, ARL8B, ASIC1, ATP13A3, ATP2C1, AURKC, BACE2, BANF1, BCAR3, BDKRB1, BFSP2, BLM, BMERB1, BOC, BTF3, BTN1A1, C17orf58, C5orf24, CADM1, CAMKK2, CCDC93, CCL13, CD59, CDH2, CDK2AP1, CEMIP2, CERS6, CGA, CGB8, CHI3L1, CIDEC, CLPX, COL4A6, CORO1B, CR2, CRCP, CRYAB, CSK, CX3CL1, CXCR4, DARS2, DBNDD1, DBT, DCTD, DDX41, DLX5, DPYSL2, DTYMK, ECHDC2, EGFR, EIF4G3, ELOVL4, ELP1, ENDOD1, EPPK1, ERO1A, ETNPPL, ETV5, EXOSC9, EZR, FAM114A1, FAM120AOS, FAM120B, FAM171B, FBXO41, FFAR1, FN3KRP, FOSL2, FOXP2, FRAS1, FUBP1, FZD3, GADD45A, GK, GNAZ, GOLT1B, GPHN, GPR157, GPRC5B, H1-2, H4C11, HCK, HDGFL2, HEATR1, HEATR9, HOXD13, HSD11B1, HSPB7, IFIT1, IFITM2, IL1R1, IL6ST, IMPA2, IRF7, ITPR3, KATNB1, KBTBD2, LEF1, LGALS1, LGALS2, LGALSL, LITAF, LMNB2, LTA4H, MAGEA11, MAT1A, MED30, MFN2, MIS18A, MITF, MLLT10, MLX, MMP2, MRPL50, MTFR2, MXRA7, MYC, MYEF2, MYO1E, NAA16, NECAB2, NRXN3, NSUN6, NUP160, OGG1, OR8G1, ORC3, OTUD4, PACS1, PAIP1, PALLD, PARD3B, PDCD6IP, PHF3, PIK3R1, PKP4, PLAUR, PLEC, PLEKHO1, PNO1, PNRC2, POLDIP3, POLH, PPIG, PPL, PPP1R14D, PPP2R2A, PPWD1, PSMB2, PSMB5, PTPN12, PTPRF, PTTG1, RAB40AL, RAB8A, RASAL2, RBBP8, RBM4, RGS18, RGS9BP, RHOQ, RIC1, RIOK1, RNASE3, RRAS, S1PR2, SACK1D, SCAMP2, SCG5, SEC24B, SERPINA4, SESN3, SH3PXD2B, SLC44A2, SLC7A1, SLC7A5, SLC9A3, SMAD3, SNX18, SOD1, SP5, ST13, ST14, ST3GAL1, ST3GAL2, STAMBP, STX8, SULT2B1, SUMF1, TAAR6, TARS1, TBC1D3C, TBR1, TGFBR2, TIMELESS, TK1, TMEM158, TNFRSF12A, TOMM34, TPSB2, TPST1, TPX2, TRIM35, TRIM37, TSPAN12, TSR1, TTK, TUBA1B, TUBG1, UBD, UBN2, UBTD2, UGCG, UPK2, UQCC6, VNN1, VRK3, VTCN1, WARS2, WDR1, WNT4, WNT5A, XBP1, YBX2, ZMAT5, ZNF22, ZNF274, ZNF43, ZNF8, ZSCAN26

Column: ADVS-8-2101458-s006.xlsx-S_Table_8_1_TCGA-Unnamed_378
Caption: Supporting Table 8.1  Click here for additional data file
Genes (253): ABAT, ABCA12, ABCB10, ABHD13, ACADVL, ACTR6, ACY1, ADGRL3, ADM, ANPEP, APLP2, APOL1, ARID5B, ARTN, ATP1A2, ATP5F1E, ATP9B, BAALC, BAG5, BLOC1S5, BLTP2, BMI1, BMP2K, BRD2, BTG1, BTN1A1, BUB3, C1D, C1GALT1C1, C1orf162, C9orf40, CARD10, CASP1, CBFA2T2, CBFB, CCNJ, CCR7, CD38, CD93, CDH13, CEP120, CKLF, CLASP1, CLIP1, CMA1, CMPK2, CPSF6, CRABP1, CRYZL1, CS, CSAD, CSRP1, CXCL1, CXCR2, DAPK1, DDI2, DDX17, DECR2, DKK1, DNAJC9, DOC2A, DPH3, DRAM1, DTWD1, E2F5, EGR1, EIF3M, ELF2, EPB41L2, EPCAM, ERCC6L, ESD, EXOSC5, FADS3, FCGR2C, FFAR3, FGFR2, FIRRM, FKBP1A, FNBP1, FRMD6, FUT3, FXN, FZD5, G6PC2, GADD45G, GALNT10, GAS1, GMPR, GNAI1, GNPNAT1, GPBP1L1, GPLD1, GPRC5D, GRTP1, GUCY1B1, GXYLT2, H2BC5, H4C3, HACD1, HDC, HEY1, HIBCH, HM13, HMGCL, HNRNPM, HPCAL1, HRH1, HS2ST1, HTRA4, IDI1, IGFBP7, ILF3, INSL3, IRS1, IRS2, JAK3, KATNIP, KCNA5, KCNJ3, KITLG, KRTAP21-1, KSR1, L1TD1, LGALS12, LGALS3, LIMK2, LOX, LRIG1, LRP4, LTA4H, LTB4R2, LUC7L3, LXN, M6PR, MAML2, MAP1S, MC5R, MCL1, MEIOB, MIB2, MN1, MPP3, MRPL42, MTIF2, MTMR4, MUC5AC, MYH14, MYMK, MYO1H, MYO7A, NAA10, NAT9, NDUFS7, NIPAL2, NKD2, NOL8, NONO, NUDCD1, NUDT3, NUP54, OAS2, OAT, OR4D2, ORAI2, PALM, PAM, PAX6, PGAP4, PGGT1B, PIGA, PIMREG, PKIA, PLA2G2A, PLEKHA1, POLD2, PPHLN1, PPP3CA, PRDM1, PRDM5, PSMD7, PTPN14, PUM3, PYM1, RAD21, RAD54B, RAMP1, RBM26, RHOF, RIF1, RNF122, RNF41, RPL10L, SAMD14, SARM1, SBNO2, SCOC, SELP, SERPINA5, SERPINE2, SHOX2, SINHCAF, SLC12A8, SLC1A3, SLC25A4, SLC2A10, SLC38A1, SLC7A2, SOS1, SOX7, SP110, SPATA18, SPG21, SPSB2, SRI, STEAP1, SUCLA2, SULT2A1, SUN2, SYNPO, SZRD1, TACO1, THEMIS2, TMEM119, TMEM132C, TMEM223, TMEM41A, TNFAIP3, TNFRSF12A, TOR1AIP1, TRG, TRIB1, TRIM49, TRIM8, TRIM9, TRPC1, TWF2, TXNL4B, UBE2K, UCHL5, UCP2, VPS13D, VSIG2, WDR31, WDR7, WDR77, WNT9A, YTHDC2, ZNF189, ZNF530, ZPLD1, ZSCAN18, ZYG11B

Column: ADVS-8-2101458-s006.xlsx-S_Table_8_1_TCGA-Unnamed_379
Caption: Supporting Table 8.1  Click here for additional data file
Genes (251): ABCB9, ABCC2, ABHD17B, ABHD17C, ACAA2, ACE, ACKR3, ACVR1B, ADH4, AKIP1, ALDH2, ANAPC1, ARHGAP24, ARL4C, ATOSB, ATP6AP2, ATP6V1E1, B4GALT4, B4GALT5, BACE1, BAG4, BASP1, BCL2, BCOR, BGN, BRD3, BZW2, C1orf54, C3, C5orf22, CALCA, CALR, CAPN6, CCDC15, CCT5, CD164, CD44, CD68, CDC50B, CDK13, CDKN2D, CDV3, CFL1, CGRRF1, CHEK1, CHP2, CIPC, CLCN3, DCLK1, DENND5A, DHX9, DLG1, DMKN, DNAJC10, DPF2, DRD5, DTL, DUSP4, DYRK4, EEF2, EFCAB11, ELOB, ENPP1, EPAS1, EPB41L3, ERAP2, ERCC6L, EVC2, EVPL, FAF2, FAM3C, FAM78A, FECH, FEN1, FER, FFAR2, FGF3, FOSL1, FSD1L, FTMT, FURIN, FUT8, GALNT14, GAS2L3, GDAP1, GGA2, GIMAP2, GNAI2, H3-3B, H4C8, HDAC1, HIPK2, HNF4G, HRH2, HSD3B7, IDI1, IFRD1, IGF1, IL15, ING2, INSR, IRAG2, IRAK1, IRS1, ISG15, ISG20, ITGB1, ITPKA, JAK1, JAK3, KANK2, KCNB1, KDM6A, KIF11, KIF18B, KRT72, LEP, LGALS13, LIAT1, LIMA1, LIPT1, LLPH, LRP6, LRRC15, LRRC8B, LYPD2, LYSMD3, MAPK6, MBOAT2, MDM2, MDM4, MED21, MED22, MINDY1, MIP, MKNK2, MMP2, MMP7, MRI1, MTCL2, MTUS1, NAA60, NCAN, NCKAP1, NDUFS2, NDUFS6, NFKB1, NINJ1, NME1, NOP2, NOP53, NOTCH4, NR4A1, NUP107, OR4Q3, P4HA2, PAMR1, PATE2, PCNX1, PDHX, PDSS1, PEA15, PHLDA3, PHYH, PIGP, PLIN3, PMP22, PPA1, PPHLN1, PRPF31, PRR22, PRSS8, PSMB8, PSPH, PTAR1, PTPRD, PTPRF, PTPRN2, QKI, RABGGTB, RAD51C, RBM19, RBPMS, RELL1, REV1, RHOB, RNF122, RNF125, RPGRIP1, RPL24, RRH, RYBP, S100A10, S100A11, SAMD13, SAMD8, SART3, SEC23IP, SELENOW, SERINC3, SERINC5, SERPINA6, SERPINB5, SETD2, SHMT1, SKA2, SLC14A2, SLC1A1, SLC1A2, SLC25A21, SLK, SMC4, SOD3, SON, SPARC, SPRY1, ST3GAL3, ST3GAL6, ST6GALNAC4, STARD4, STK32B, STN1, SUV39H2, TACSTD2, TAF5L, TAGLN2, TBC1D16, TBXAS1, TERF1, TIMELESS, TLE4, TMPRSS5, TNFRSF17, TOX4, TRIP13, UBE2D3, UBE2K, VLDLR, VMA12, VPS37B, WDR3, YPEL2, YWHAZ, ZC3H12A, ZDHHC13, ZEB1, ZFAND5, ZNF273, ZNF316, ZNF493, ZSWIM7

Column: ADVS-8-2101458-s006.xlsx-S_Table_8_1_TCGA-Unnamed_380
Caption: Supporting Table 8.1  Click here for additional data file
Genes (248): ABCB8, ACAA2, ACSS1, ADAM17, ADAP2, ADGRD2, ADNP2, AFF3, AIMP1, ALDH3A2, APP, ARAP2, ATG12, ATP6V0E1, B4GALNT3, BAMBI, BARD1, BBS1, BCAS2, BCL6, BHLHE40, BOC, BUB1, C12orf75, CALCB, CALM2, CAPRIN1, CBARP, CBLB, CCL16, CCNB2, CCND2, CEBPA, CEL, CENPU, CEP19, CHRNA3, CIPC, CITED2, CLDN4, CLRN3, CLSTN1, COTL1, CPM, CREBRF, CSE1L, CTDP1, CYTH1, DDX18, DENR, DMAC2L, DNAAF6, DOK4, DPYSL2, DUT, DYNLT3, EFHC1, ELK3, EMP2, FAH, FAM216A, FAM32A, FAXDC2, FBXO21, FCGRT, FCRL4, FGB, FGF17, FGFR2, FOXC2, GADD45A, GASK1B, GFUS, GHDC, GIMAP7, GLO1, GNB5, GPC3, GPN3, GPX1, GREB1, GRIN1, GRK5, GTF3C2, H4C2, H4C9, HAUS6, HECTD3, HFE, HLA-A, HLA-DPA1, HMGCS1, HNRNPF, HS2ST1, HSD11B1, HTR1A, HUWE1, HYOU1, IDH2, IFI35, IL11, IL12RB2, INTS9, IRF2, ISG20, ITGAL, ITSN2, JUN, JUND, KHDRBS2, KMT5A, KPNB1, LETMD1, LGALS14, LGALS3, LGALSL, LIPE, LPXN, LYRM4, MAPK8IP2, MDM4, METTL5, MKX, MMP12, MSLN, MYCN, NAA38, NBL1, NCOA7, NCOR1, NDEL1, NDUFA2, NDUFB1, NECTIN3, NHSL3, NONO, NR1D2, NSD2, NSL1, OR10A3, OXA1L, PABPC4, PADI2, PAOX, PARP8, PCIF1, PDE1C, PEBP1, PEX2, PIK3R3, PLEKHA7, PLEKHF1, PNISR, PNKP, POLR3A, POLR3H, PPIA, PPP1R1C, PRDX1, PROM1, PRPF19, PRPF3, PSG3, PTGFRN, PTPRF, R3HDM2, RAB11FIP5, RAB23, RAD51C, RADIL, RAMP1, RBPMS, RCBTB2, REV3L, RFXANK, RIOK3, RMND1, RNF212, RO60, ROBO2, RPS17, RPS6KA5, RUSC1, S100P, SACK1A, SAFB, SCYL2, SEC23IP, SEC61A2, SEH1L, SERPINA7, SET, SGPP2, SIVA1, SKP2, SLC16A14, SLC1A2, SLC29A2, SLC31A1, SLC39A8, SLC7A5, SLC9A6, SMAD6, SMURF2, SNCA, SOD1, SPIB, SPN, SRA1, SSH2, STAG2, STAT1, SULF2, TBC1D4, TCEAL1, TDO2, TEDC1, TENT5C, TGFBR2, TMEM263, TMEM45A, TMEM8B, TMT1A, TNF, TNS1, TOM1L2, TOR3A, TRIM27, TRIM28, TTLL4, TULP2, UBAP2L, UBTD1, UCP2, VGLL4, WASL, WDR75, WHRN, XDH, YWHAB, ZBTB7A, ZCCHC8, ZDHHC6, ZFP82, ZMYM4, ZNF26, ZNF415, ZNHIT2

Column: ADVS-8-2101458-s006.xlsx-S_Table_8_1_TCGA-Unnamed_381
Caption: Supporting Table 8.1  Click here for additional data file
Genes (252): A2M, ABRAXAS1, ACBD5, ACOX3, ACVR2A, ADAM22, ADCY9, ADGRG1, ADORA2B, ADSS1, AK3, AKR1B1, ALDH1B1, ANKRD10, ANKRD33, ANTXR2, AP1G1, AP1M2, ARF1, ARID3A, ATP2B1, ATP5F1A, ATP6AP2, B3GALT6, B4GALT5, BCL2, BIRC3, BNIP3L, BTG2, BTG3, C1QB, C1orf210, CA13, CACNA1C, CADM4, CALB1, CARD16, CASP1, CCDC85C, CCL13, CCN4, CCNJ, CCNL2, CD58, CD63, CDK2AP1, CDPF1, CENPI, CHST12, CHST3, CHSY3, CIMIP2C, CKAP2L, CLEC3B, CMTM8, CNEP1R1, CNOT7, COX6B2, CRTAC1, CTNS, CXCL2, CXCL8, DCPS, DDI2, DDX54, DLGAP5, DNAJB6, DNALI1, DOC2B, DUSP18, DUSP8, EGR3, EIF2S3, EIF3M, ELAPOR1, ENTPD3, EPHA1, EPHB1, ERGIC1, ERLIN2, EVI2A, EXO1, EXT1, FAIM2, FAM168B, FGFR1, FGFR3, FKBP4, FMOD, FSTL4, FUBP1, FZD3, GAS2L1, GFER, GFRA4, GLRX, GOLGA4, GPATCH3, GRB2, H1-10, H2AC8, H4C5, HEBP2, HEPH, HEXD, HHEX, HNRNPA2B1, HOXB4, HSP90AA1, HSPA4L, HTR1B, IDI1, IL6, INF2, INPP5F, INTS6, ISL2, ITGA4, ITGAM, ITGAV, KCMF1, KCNK2, KCNK5, KIAA0513, KIDINS220, KIF20B, KPNA2, KRR1, LAMB2, LDB1, LDHB, LGALS16, MAFB, MAP4, MAP4K4, MAP6, MAZ, MBP, ME1, MFAP4, MINDY2, MINDY3, MLH1, MRPL37, MYH6, MYH9, MYL12B, MZF1, NAB2, NDUFA10, NEB, NHLRC3, NISCH, NIT1, NMD3, NMI, NPAS2, NSMCE4A, NUDT15, NUP93, NVL, OASL, OGT, ORC2, OSBPL2, OSGIN2, OTUD5, PABIR1, PBK, PCK2, PDGFC, PGR, PLPP3, PML, PNP, POLA1, PPIL2, PRKG1, PSMA2, RAB33B, RAP1GAP2, RARRES1, RBFA, RFC3, RNF14, RNF6, RPAP1, RPL19, RPL30, RPL38, RPS27, RPSA, RRAS2, SACS, SAE1, SCARB2, SCCPDH, SDR42E1, SECTM1, SEL1L3, SELPLG, SERINC2, SERPINA9, SERTAD1, SLC16A9, SLC18A1, SLC25A11, SLC35B4, SLC35D4, SLC39A3, SLC4A9, SLC7A1, SNRPA1, SNX16, SPART, SPG11, SPIN1, SPTLC2, SRC, STOM, SV2A, SYNCRIP, TAFA5, TBC1D9B, TBL1X, TCEAL1, TLE4, TMEM237, TMEM87B, TOGARAM2, TP53, TRAPPC2, TRIM7, TRMT10C, TRPC4AP, TYMS, VAV3, VEGFC, VPS41, WAPL, WBP1L, WNT7A, WWTR1, XIAP, YARS2, YDJC, ZHX1, ZNF146, ZNF160, ZNF250, ZNF347, ZNF696

Column: ADVS-8-2101458-s006.xlsx-S_Table_8_1_TCGA-Unnamed_382
Caption: Supporting Table 8.1  Click here for additional data file
Genes (249): ABCA1, ABHD13, ABR, ADD3, ADM2, AFF2, AHI1, AHNAK2, AIP, ALG5, ALKBH1, AOC3, AP1B1, APOE, APPBP2, ARAP2, ARHGEF28, ARID3B, ARX, ASB1, ATF2, ATF7IP2, ATP1B1, ATP5ME, ATP6V0A1, ATP6V1G1, BOLA1, CALD1, CAPN6, CCDC169, CCNI, CD44, CDC42, CDC7, CDK5, CEBPA, CELSR1, CENPA, CHCHD2, CHD7, CLEC5A, COG7, COL6A3, COLEC12, CORO1A, CSNK1D, CXCL5, CYP2F1, CYP39A1, DBF4B, DCC, DDIT3, DNM1, EBP, EDN1, EFEMP2, EGLN3, EMP1, ENKD1, ETFRF1, F2RL1, FAH, FAM110B, FAT1, FBN2, FBXO22, FBXW4, FDPS, FHIP1A, FHOD1, FLII, FN1, GINM1, GIP, GLB1L3, GMNN, GNG2, GRAP2, GSTM2, GTPBP4, H1-0, H4C13, HAPLN4, HAUS6, HDDC2, HNRNPLL, HNRNPU, HOPX, HPN, HPS4, HSPA13, HTR1D, INPP4A, IPO7, ISG20, ITGA6, ITGB1, ITPR1, KATNB1, KCNA6, KCNK1, KCNQ3, KIF18A, KLC2, KLHL5, KMT5A, KYAT3, LAMA4, LAMC1, LEF1, LGALS2, LIFR, LIX1L, LPL, LRIG1, LRRN1, LTBP4, LUC7L2, MAFK, MANEAL, MAP3K13, MCF2L, ME1, MED6, MEDAG, METTL9, MICOS10, MINDY2, MMP7, MOXD1, MPO, MPZ, MRPL42, MRPS14, MTHFD1, MUC4, NAPG, NEMF, NHP2, NPAS1, NQO1, NRIP3, NT5DC2, NT5E, NUDT22, OBI1, OR1J4, ORC6, PAK2, PAN2, PCP4L1, PDCD2, PDE12, PDE4DIP, PDGFRB, PKP4, PLAGL2, PNN, PNOC, POP7, PPP1R2, PRKAR1A, PRMT5, PRODH2, PROP1, PRPF40A, PRRC2A, PWP1, RAD1, RBAK, RBM18, RBMS1, RCBTB2, RERG, RNF25, RNPS1, RPL12, RPL35, RPL4, RPS6KA5, RTL8C, SAPCD2, SCARB2, SDCCAG8, SEC11A, SEC61A1, SEC63, SEMA3B, SEPHS1, SERPINB1, SERPINH1, SFI1, SHB, SLC1A2, SLC35A1, SLC39A9, SLC41A2, SLC44A1, SLC44A5, SLC6A15, SMC1A, SNRPE, SNX8, SOX21, SPOCK2, SREK1, SSR4, ST3GAL5, STAT4, STIM1, STOX2, STRN3, SUCLA2, SUN2, SUPT6H, SYCP2, SYT16, TACC1, TADA3, TBC1D23, TEAD1, TEX261, TGFBI, TJP2, TMBIM6, TMEM170B, TMEM201, TMEM62, TMEM64, TNFRSF1B, TRIM24, TRIM47, TRIOBP, TSNAXIP1, UBE2D3, UBE3B, UBL3, UBLCP1, UGCG, USP37, VCAN, VRTN, WNT3A, WSCD1, WT1, ZCCHC24, ZDHHC14, ZDHHC17, ZWILCH

Column: ADVS-8-2101458-s006.xlsx-S_Table_8_1_TCGA-Unnamed_383
Caption: Supporting Table 8.1  Click here for additional data file
Genes (245): ABCA2, ABLIM1, ACY1, ADD3, ADGRA3, AGAP1, AGFG1, AKAP12, AKAP7, AMY2B, ANK1, ANXA4, ARF4, ARFIP2, ARL8B, ATP5MF, ATRX, B4GALT7, BCL3, BCL9, BLTP1, BRSK1, CA4, CACNA1E, CARHSP1, CCDC71L, CCNO, CCR4, CD99, CDH4, CDK12, CEBPE, CEP290, CES1, CHCHD3, CHD6, CHPF2, CHRNA5, CLCF1, CLDN5, CLIP3, CLTA, CMTR2, CNTRL, COMT, CTPS1, CUL4A, DBI, DBP, DEFB1, DGAT1, DGCR6, DNASE1L3, DOK4, DPEP3, DRAM2, DUSP19, EIF2S1, ENC1, EOMES, EPHA10, EPHA4, ERCC6, ERGIC2, ERGIC3, EVA1B, FAM162A, FBXO39, FEZF2, FHOD3, FXR1, GALNT1, GJB3, GLOD4, GNA11, GNAS, GPC6, GPR107, GRM1, GSN, GUCY1A2, H1-2, H2BC5, H4C14, HEATR1, HIC2, HK2, HSD17B14, HTR1E, IDH3G, IDI1, IFI44, INVS, IRX5, ITGB2, KCNJ2, KDELR3, KIF1B, KIF3B, KLF9, KLHL42, KREMEN2, LCE1D, LDHB, LGALS3, LHFPL2, LONRF2, LOX, LRTM2, LTBP2, LTO1, LXN, LYN, MAF, MAN2A1, MANF, MAPK1IP1L, MCMBP, MED1, MED14, MED8, MON1B, MR1, MTBP, MUC13, MX2, MYCN, MYH10, MYO6, NDC1, NDUFAB1, NDUFS4, NDUFV1, NEDD9, NEU2, NEURL1B, NME7, NTF3, NUDT16L1, NUP43, OST4, OVOL1, PACSIN2, PALD1, PAPOLA, PCCA, PDCD11, PGPEP1, PHLDB2, PIGV, PIP5K1A, PITRM1, PLAC8, PLEKHB1, PMS1, POLG, POSTN, PPAT, PRKG2, PSMB10, PSMD11, PTCH2, R3HDM1, RAB9A, RABGEF1, RAPGEF5, RARRES2, RFLNB, RGS10, RHBDF1, ROCK2, RPS19, RPS4X, RRP1B, RUNX1T1, SAA4, SAR1A, SDC1, SERPINA12, SERPINB10, SFMBT1, SFXN1, SLAIN2, SLC39A14, SLC6A8, SLC9A7, SMARCA4, SNX14, SNX2, SPAG4, SS18L2, SSR2, STC2, STIL, STX4, SUGP2, SURF1, SYCE2, SYNGR3, TAF2, TBX21, TEAD4, TGFB1I1, TGFBR1, TIMM44, TK1, TMEM185B, TMEM33, TMEM47, TMOD3, TMSB10, TNFSF10, TNFSF9, TNNI3, TOGARAM1, TOM1L2, TOX2, TRAFD1, TRIM41, TRIM44, TTC22, TUBB4B, TUBG2, TULP4, TWSG1, UBE2G1, UBE2H, UCP2, UHRF1, UPP1, VAMP2, VARS1, VASN, VPS13D, WDHD1, WFDC2, WNT10A, WRAP53, WWC2, ZBTB24, ZC3H15, ZC3H7A, ZNF235, ZNF362, ZNF644
